Gene lists read by software from the paper's tables and supplementary files (Rummagene). Names were converted to human gene symbols, whatever the organism studied; row order is not kept.

Genes (16): TNFSF18, TNFSF11, TNFSF13, TNFSF10, CD70, TNFSF14, TNF, TNFSF9, TNFSF8, TNFSF4, TNFSF15, FASLG, LTB, CD40LG, TNFSF12, LTA
Column: fimmu-09-01285.nxml--Standard_name_encoding_gene
Caption: To date, **2**  Functional relation of the tumour necrosis factor receptor superfamily (TNFRSF) and their cognate ligands (TNFSF)LTβRTNFR1TNFR2Fn14HVEMDcR3FasGITRCD40OX40TRAILR1TRAILR2TRAILR3TRAILR4RANKOPGBAFFRBCMATACICD274-1BBCD30TROYEDARXEDARDR3DR6RELT

Genes (12): TNFSF13B, EDA, TNFSF18, TNFSF12-TNFSF13, CD40LG, TNFSF11, TNFSF8, TNFSF15, TNFSF10, TNFSF14, CD70, TNFSF12
Column: fimmu-09-01285.nxml--Alternative_name

Genes (23): TNFRSF25, TNFRSF10C, TNFRSF11B, EDAR, TNFRSF17, TNFRSF1A, CD27, TNFRSF18, TNFRSF1B, TNFRSF13C, RELT, TNFRSF4, TNFRSF14, TNFRSF8, EDA2R, TNFRSF10D, TNFRSF11A, TNFRSF10B, TNFRSF13B, TNFRSF10A, CD40, TNFRSF19, TNFRSF21
Column: fimmu-09-01285.nxml--Name

Genes (10): CD70, APP, TNFSF12, TNFSF11, TNFSF8, TNFSF18, TNFSF13B, TNFSF15, TNFSF10, EDA
Column: fimmu-09-01285.nxml--Ligands

Paper: PMC6001812
